Paper: PMC6433850
Gene lists read by software from the paper's tables and supplementary files (Rummagene). Names were converted to human gene symbols, whatever the organism studied; row order is not kept.

Column: fimmu-10-00408.nxml--Fold_change_PLWH_over_HIV_negative
Caption: CXCR4, TLR2, and TLR8 gene expression were significantly higher in PLWH compared to HIV-negative (**Table 4**)  RNA gene expression in SAT of PLWH compared to HIV-negativeGENES IN G ALPHA (I) SIGNALING EVENTSCXCR2CXCL9CXCR1CXCR4CCR7CCL5GENES IN DEFENSINSCD4TLR2GENES IN TOLL LIKE RECEPTORSTLR8GENES IN DISEASE
Genes (9): CXCR4, CXCL9, TLR2, CD4, CCL5, CXCR2, CCR7, TLR8, CXCR1
